Paper: PMC8431781
Gene lists read by software from the paper's tables and supplementary files (Rummagene). Names were converted to human gene symbols, whatever the organism studied; row order is not kept.

Column: NIHMS1735654-supplement-2.xlsx-Sheet1-Table_s4_ZEB1-dependent_Th17_putative_regulators_in_humans_and_mice_related_to_Figure_4
Caption: regulators (e.g., GFI1, GATA3, and ATF4) were similarly regulated across both species (Figure 4B; **Table S4**)
Genes (60): STAT5B STAT5A SS18 VAV1 JARID2 MAFF CIC NCOA1 IL6 MTA3 BATF3 HMGB2 ZNRF1 TSC22D4 RORA CHMP1B DDIT3 CEBPB ATF3 SERTAD1 BCL6 KLF7 TRPS1 MAF BATF ARID3A FOSL2 ID1 FUS SMAD4 IL23R SMARCA4 MEN1 JUNB KLF10 SAP30 ETV6 E2F8 RELA JMJD1C ARID5A UBE2B BCL3 NFKBIA ASXL1 TBX21 SATB1 EGR1 RUNX2 PHF13 SIRT2 GOT1 KDM6B IRF4 ELL2 NOTCH1 GTF3C5 NOTCH2 SUZ12 GPR65

Column: NIHMS1735654-supplement-2.xlsx-Sheet1-Unnamed_4
Caption: regulators (e.g., GFI1, GATA3, and ATF4) were similarly regulated across both species (Figure 4B; **Table S4**)
Genes (48): CDYL ZNRF2 FLI1 IRF7 ETS1 NFATC3 TRIM28 FOXO1 EGR2 IRF8 NR3C1 FOXO3 MYC PML REL STAT4 ZFP36L1 NFATC2 TRIM24 RARA ATF4 RIOX2 NRL MXI1 NFATC4 XBP1 MBNL3 ZFP62 CHD7 RUNX3 NFKB1 RXRA ID3 CREB3L2 NFATC1 CREM GATA3 FOXP3 SMOX SMAD7 LRRFIP1 SP4 TSC22D3 SMAD3 HCLS1 GFI1 STAT6 POU2AF1

Column: NIHMS1735654-supplement-2.xlsx-Sheet1-Unnamed_8
Caption: regulators (e.g., GFI1, GATA3, and ATF4) were similarly regulated across both species (Figure 4B; **Table S4**)
Genes (45): RORC IRF3 RUNX1 SKI VAX2 RELA HCLS1 RBPJ RARA SMAD3 JMJD1C LRRFIP1 GPR65 TSC22D3 SAP30 RORA STAT3 MAF FOXP3 SMAD2 IRF8 TP53 SMAD4 CDYL STAT5B NFATC1 SMOX GATAD2B BATF KLF10 TRPS1 POU2AF1 BCL11B SMAD7 BCL3 STAT5A NFATC3 TLE1 KLF7 NFATC2 ELK3 STAT1 ASXL1 ARID5A ETS1

Column: NIHMS1735654-supplement-2.xlsx-Sheet1-Unnamed_12
Caption: regulators (e.g., GFI1, GATA3, and ATF4) were similarly regulated across both species (Figure 4B; **Table S4**)
Genes (36): JUNB ID1 HIF1A CREM PML NFKBIA ZFP62 UBE2B UTF1 CHD7 PHF13 EOMES MXI1 RUNX3 TRIM28 MAFB MEN1 ATF4 PRDM1 GATA3 IRF1 CEBPB CBX4 NFKB1 GFI1 ARID3A NOTCH2 ATF3 ARNT ELL2 DDIT3 REL GTF3C5 MYC SUZ12 NR4A1
